Gene lists read by software from the paper's tables and supplementary files (Rummagene). Names were converted to human gene symbols, whatever the organism studied; row order is not kept.

Genes (379): UST, USP33, ZBTB4, HYCC1, PIK3C2A, TNPO2, ASH2L, NET1, SLC25A36, SFRP1, CDKL5, CCL2, GIT1, CREBL2, KMT5B, PHAX, ZFP36L2, UBE4A, CAP1, LASP1, TOX3, DDX5, KCNJ2, KCNIP3, TAF1B, MIPOL1, MON2, IP6K2, MEA1, LCOR, SH3TC2, BSCL2, FN1, IFT52, LRCH1, ACER2, GPR158, TBX3, ARF4, RNF138, BPNT1, GCH1, HACE1, MAX, SNX2, MTX1, SEC61A1, PPP4R2, CLCN3, AZIN1, IMPACT, STAG2, CREB5, SULF1, SRGAP2, EBPL, GPD2, TNKS2, CPEB1, HIGD1A, RFLNB, FUBP1, HNRNPU, CAVIN2, PTPRG, ZFP36L1, MGAT4A, NALF1, WDR48, HIPK3, RNF38, UTRN, ZNF24, MBLAC2, GCLC, UNC119B, RICTOR, BCL7A, JARID2, CCDC146, ELF1, INSM1, ATF2, MAB21L1, TMSB4X, RAD54B, MMD2, STC2, CCSAP, CAAP1, DCP2, PCARE, KANK4, POGK, THRB, RGS7, SCAF11, EPHB1, SRSF9, METTL21A, CDK14, NUCLEOLIN, TBX18, GLCCI1, HELZ2, FBXL14, PHIP, CEBPZ, NEXMIF, EML3, VAMP4, THBS1, NT5C1B-RDH14, SLC8A1, MEX3C, CNN3, MRO, CERS2, MEOX2, NDRG3, CWC15, PHF6, KAT6A, DACH1, TFE3, NFATC3, PEAK1, GJA1, TIMP3, PPIB, MATR3, SLC35B3, SLC39A9, SMARCB1, ZNF547, ARCN1, FNDC3A, GPR137C, SKIC8, SAMSN1, WIPF2, RIMS4, NAB1, TMCC1, SEC23B, ATP6V1A, DRD1, WDR1, EIF1AX, ARK2C, STARD7, TMEM243, TRA2B, NCOA1, DGKH, FAM91A1, CHSY1, MAP4K2, RUMY2, API5, SLC7A2, TMEM178A, ZMAT3, SLC25A30, PTPN1, CITED2, PALS1, MINDY2, C2orf69, RABGAP1L, CAPRIN1, KLF4, ANXA4, MET, TBC1D15, GPR6, CCDC32, SEC63, ZBTB6, BTAF1, NUP50, PDE7A, GRK6, GMFB, OSBPL7, MAL2, ADAM12, MMD, PRKACB, MXD1, SP2, KAT6B, GNPDA2, FNDC3B, UBE2H, PICALM, ADCY1, ARF3, SLC25A53, MYLK, ADGRA3, NINJ1, YWHAQ, WBP1L, ADPGK, SPRED1, ZNF280D, G6PD, PAX3, PARP11, RUMY4, PFDN1, NBEA, PCDHB13, NFAT5, MYOCD, TPPP, FOSB, MCHR1, PABPC1L2B, AP1B1, SLC25A22, TRIM2, TBCK, ETS1, SLC71A1, ZNF326, TAGLN2, BACH2, EDN1, WWC1, KMT2E, SLC25A25, SOWAHC, S100A7A, LIPI, CLOCK, E2F5, MPP7, SYT1, ANP32E, ATG13, SMARCC1, PIRT, JOSD1, XPO6, ZBTB41, HSPD1, GOLPH3, FLI1, TTC7B, AP1G1, FOXP1, NXT2, PLXNA4, RIMOC1, PDCD10, HACD3, SRI, INMT, CPED1, SLC35G1, CREM, FBXO33, LRATD1, BCL11A, SNAI2, SLC38A3, ZNF250, CORO1C, PPP4R3B, ANXA2, LAMP2, KCNMB2, ASXL3, SAMD8, PLPPR4, FUT3, SATB1, SLC39A10, FBXW7, BHLHE22, MMRN1, HIVEP3, RUMY3, SLC10A7, TSPAN4, HS3ST3B1, PDIK1L, FAM168A, IPO8, PDK3, FAIM, RAB5A, SEMA6D, GPR85, FRS2, TWF1, INTS6, EEIG1, RARB, MECOM, SLC8A2, RIT2, MCTP1, UHMK1, TMEM135, NRP1, KCTD10, ZNF800, HMBOX1, PDCD4, PAX7, RTN4IP1, RFWD3, PRKCE, ASRGL1, TNS3, STK39, SPRN, SRSF1, DLG1, CLTC, NETO2, SUSD1, AP1S1, MAP4K3, RNF145, GLCE, AKAP11, CD2AP, NEDD9, CTTNBP2NL, ZNF281, LRRC8A, KIF2A, THAP12, SERP1, GIPC2, CCDC170, WNK3, COL19A1, RUMY1, SLC6A11, KTN1, HSP90B1, YWHAZ, HP1BP3, NOL4L, AJUBA, PRDM10, ARHGAP20, BDNF, EIF4E, ZEB2, RBM27, SLC29A3, SEC22B, NFATC2, TRAPPC3, HMGN1, TPM4, ADAR, SMIM14, ANKRD29, ARPC3, MSANTD2, DDX55, SS18, IGF1, SOX9, PTPN14, ACTB, SLC44A1, PBX1, SLC37A3, STMN2, PREX1, CBL
Column: Table_3.xlsx-Sheet1-Network_Analyst_pathway_analysis_of_genes_targeted_by_miRs_differentially_regulated_in_hypoxia_in_all_three_canine_glioma_cell_lines_in_hypoxia
Caption: many others are involved in pathways that share genes with developmental or cancer-related pathways (**Supplemental Table 3**)  Click here for additional data file

Genes (92): EPCIP, ADAM10, SEMA4D, WDR47, CS, G6PD, MIPOL1, SLC7A14, SESN2, CCDC186, CA10, DNAH2, MYO9A, RABL6, SLC52A2, SLC4A8, RAVER1, TRPM1, SMYD4, GRPR, HNRNPU, CD40LG, GYS1, CYP20A1, P4HA1, PRR11, DICER1, CUX1, ABHD11, RBM43, LAMC1, TFB1M, DDR2, TBR1, NOL4L, GALNT1, ADGRB2, CCNG1, KIF11, TRPS1, TUBA1C, ARFGEF1, SLC25A34, FKBP5, HECW2, GNPDA2, MAP3K12, EEIG1, ACTMAP, ZNF827, TBC1D22B, GABRA3, FUNDC2, TBC1D10B, SLCO5A1, MYOCD, GIT1, CLIC5, CTDNEP1, STMN2, SMARCD1, HECTD3, UBXN7, PTBP3, SPRY2, CPEB1, VAMP3, ADSS2, RANBP3L, ZSCAN30, FLNB, OCLN, SHPRH, CD320, SLC7A1, IGSF5, ANKRD13C, PIP4K2A, RBMS2, CLIC4, BRPF1, MOSPD1, RBL1, MICU3, KCNN3, ZNF213, PDK4, RBM47, MECOM, CTNNA3, PKM, SEC22C
Column: Table_3.xlsx-Sheet1-Unnamed_1
Caption: many others are involved in pathways that share genes with developmental or cancer-related pathways (**Supplemental Table 3**)  Click here for additional data file

Genes (79): ZFPM2, KPNA5, CCDC77, DPH2, FNDC3B, MAP4K3, TCHP, CRY1, ITGA9, ZMAT5, SLC25A34, MMP24, TBC1D7-LOC100130357, PDCD7, PLD1, SDC3, TESMIN, KRT12, ANKRD50, NUP98, ITGB1, ZNF28, PPP1R7, C1orf115, USP9X, BNC2, MOSPD1, ACSBG1, GLDN, CEP41, CPSF6, TMPRSS11A, MS4A2, OSMR, RNF103, NSUN5, EPOR, PLCH1, ZNF711, MMRN1, MBNL1, TMEM248, PROP1, PRLR, TOMM7, CDNF, KLHL14, RAB27A, XCL1, RHOQ, SLC5A1, ZNF561, KRAS, HIPK2, ERCC6, RELT, ZCRB1, SLC4A4, SLC25A5, PIK3C2A, CLDN16, CLCC1, REPS1, NT5E, NCAPG, MBD4, SLC30A4, COPS6, RMND5A, PPM1L, RIMS2, SYNM, LVRN, TCF21, CLEC1A, CEP85L, GRIK2, GYPE, KIAA0040
Column: Table_3.xlsx-Sheet1-Unnamed_2
Caption: many others are involved in pathways that share genes with developmental or cancer-related pathways (**Supplemental Table 3**)  Click here for additional data file

Genes (241): NUFIP2, CACNA1E, SLC35A1, FUT2, IRS1, AMMECR1L, ATP10B, KCNMB1, SPC25, KCNK2, CELF2, ARFGAP2, SLAIN1, PSEN2, ANKMY2, KLRD1, ZFPM2, RHOB, ZMYM2, TMEM70, MTMR6, SREK1IP1, PFN2, ARHGEF37, BACH2, PKP4, FKBP1A, NPAS3, CEP170B, OSBPL8, HAPSTR1, NCAM2, GNG5, AP3M1, HTR2A, NFYC, RBMS1, GPR34, ACVR2B, BNC2, TTC7B, MAL2, SRSF2, GCLM, MRC2, CDK5R1, NUDT4, TCF12, SH3D19, ZNF197, ALAD, ARPP19, TAOK1, PLPPR2, RHPN2, ATP2B4, GOLPH3, B3GNT2, FCHO2, CACNB4, GTF2H1, GPAM, ZFYVE26, DDHD1, TRIM27, SLITRK1, TOMM70, RAB8B, ATF2, DUSP10, RFX3, EPHA7, NTRK2, UNC13B, BNIP3L, BBOF1, RAB21, USF3, GARRE1, MAP3K13, XPOT, RALGDS, XPNPEP3, ITGB8, ATRN, ZNF770, SEL1L, MEF2C, CHD2, KLHL24, PSMA5, RABGAP1L, DMXL1, KCND2, PDCD4, NEFL, PCK2, FRMD6, XKR6, STC1, PKD2, KDM2B, BIRC6, SCN3A, SOCS6, MAP3K4, RORA, AJAP1, RPS6KA3, DEPDC5, AMIGO2, CLCN3, SAMD4A, DNALI1, ZBTB34, CSMD1, GPCPD1, FNDC3B, KBTBD6, ING3, ABI2, RCN2, ATP13A3, SPRY3, ABRAXAS2, ENAH, NCK2, SERP1, PTPN4, MACROD2, REXO5, TMPO, RNF138, DGCR2, POLR1C, ABAT, ZDHHC6, TMEM59, PPP2CA, RSBN1, CTNNA2, SESN1, KIF13A, NARS2, SACS, ROBO2, AZIN1, ZEB1, MFSD6, AGPAT5, PLEKHA3, TMED7, PTDSS1, TMSB4X, AKAP12, CALCB, KCNK10, MTERF2, SLC1A2, CCDC121, AMD1, DAGLA, RIMBP2, SMCO4, STK38L, GYPA, L3MBTL3, EMSY, TAB3, CTDSPL, MBNL1, HCN1, SCYL3, ZNF750, GSE1, LRP6, KCNJ14, DAAM1, NRG1, EZR, SOBP, SLITRK3, FAM217B, CPM, OTUD4, PPP2R5C, PPP2R2A, TRAM1, VDAC1, PLEKHA5, NRIP2, PDCD6, ABCB10, REPS2, FLRT3, DCX, CEP97, RHOBTB1, IDH2, ERBIN, PEX19, DIP2A, DGKH, ACER2, BAZ1B, PLCB4, ANKRD13C, NR3C1, TET1, ICA1, REV1, ITGB1, PHF6, MINAR1, RALA, IPPK, LHFPL2, PPP2CB, CFL2, SPATS2, KIF2A, CCL18, ARHGAP21, MAP7D2, TCF7L2, GJA3, SMPD3, MAPK8IP1, ARHGEF18, PRKACB, TMEM184C, KLHL28, MAPK4, FOXN2, PAM, EPHA4, DYNC1I1, BPNT2, CDH9, PHLDB2, LCK
Column: Table_3.xlsx-Sheet1-Unnamed_3
Caption: many others are involved in pathways that share genes with developmental or cancer-related pathways (**Supplemental Table 3**)  Click here for additional data file

Genes (43): SLC30A5, NETO2, TIPARP, TRAT1, GRIK5, DNTTIP2, CNBD2, SLC4A10, ARID1B, PLCG2, CYTH3, POLR1H, UBE2D2, DSCAML1, RIGI, ACVR1, EZHIP, USO1, DCLK1, SF3A3, PAPPA, DSG1, CEBPG, DHX34, WARS1, CHTF8, KDELR3, PEX11A, YTHDF1, MRPL35, NET1, ARK2N, ZNHIT6, ZSCAN32, CDADC1, ARHGEF11, ARPP21, DMRT2, CEP57, DGKK, BLID, CLCA2, SPRY4
Column: Table_3.xlsx-Sheet1-Unnamed_4
Caption: many others are involved in pathways that share genes with developmental or cancer-related pathways (**Supplemental Table 3**)  Click here for additional data file

Genes (392): MMGT1, TRMT11, NTRK2, NEBL, FAM168B, EVC2, ZEB1, LIG3, AFF1, FZD4, ZCCHC10, GET4, DNAAF9, LRP2, SOX14, RXFP1, CHCT1, RGL1, TGFBR2, FOSB, TSC1, JAK2, UBP1, ZNF629, JPH3, GNRHR, NAA15, TPPP, ELAVL2, INTS2, EPHA5, SAMD5, IGFBP5, PTPRD, FAN1, RELL1, IST1, KCNA3, SLC37A3, TMEM156, THRB, KLHL29, EPHB6, CCDC120, ZCCHC24, STXBP5, PDE1C, FBXW7, PLXDC2, FAM3B, LATS1, MTMR7, COX5A, PPM1K, HS2ST1, SEC61A2, SASS6, TTYH1, SLC43A1, CNOT1, GLIS3, NBR1, EIF2AK3, PLXNA2, PCYT1B, CLIP4, WWC3, ZC3H7A, PTP4A1, TMEM87B, COX10, SOX4, SLC25A24, GDNF, PRDM2, CAMK1, MYH15, LARP4B, HGF, CPNE8, B3GNT5, SMIM13, ADCY6, TOMM70, SF3B1, NBEA, CDK13, CELSR3, MTMR6, C17orf58, INPP4A, HOXC8, SPRYD7, DUSP14, MGAT3, OPRM1, AKAP1, EXOC6B, SAE1, CHN2, PTPRR, YPEL2, ZNF605, ASPH, CELF2, RSPO4, HNRNPUL1, PIP4K2B, LSM5, VAPB, ANKRD13C, TMEM263, SPRED1, NCOA7, ACER3, UGDH, TMEM64, HYAL4, RPS6KC1, RIOK1, HOOK3, MAPRE2, KXD1, SEC24D, AK4, PTPRJ, ARHGEF33, SLC25A35, PRAMEF18, PHF13, BRWD1, KMT5A, CDH4, ZFP91, DLG5, MBNL1, STON2, FRY, FGD5, SCML2, MLXIP, THPO, NAA40, SCN2A, CD200, ARCN1, ENDOU, NR3C2, AQP11, MAGI1, XRN1, HAPSTR1, DCUN1D1, BEND6, ARHGAP26, HCAR3, CREB5, ESRRG, ARX, SIRT1, ZNF699, BCL9, AFAP1, CHD5, LPP, RERE, WDFY2, AP1S3, HLTF, SH3TC2, EPHA7, EZR, WDR76, ACBD7, ENTHD1, SKI, SH3PXD2A, INO80D, HMCN2, TFEC, GMEB1, GPATCH2L, RAB10, RTKN2, VWA8, AP1S2, SLC16A6, DCUN1D3, TMEM213, RUNX2, RAB14, PKHD1L1, KHDRBS3, RIMS2, MLLT3, SOX11, ACAT1, FTSJ3, RABGAP1L, MEIS2, CHP1, CCNY, BTBD1, PPIC, PTPRT, NR3C1, TARDBP, SSR3, SLITRK4, SEMG2, TP53INP1, HAPLN1, ZNF282, ONECUT2, SZRD1, DNAJC13, CCNT2, FARP1, VGLL3, P2RX1, TNRC6B, EFNB3, SLC12A6, ATF2, SOS1, TMEM178B, ZBTB20, ITPR1, ATP8B1, PDCD6, HYCC1, AMOT, TENT5A, ASXL3, TGFBRAP1, PHOX2B, TAOK1, MCOLN1, PDHX, YAE1, SGIP1, SNAP47, TRIM44, DPF1, EEF1E1, KLF12, PERP, ZFHX3, AGPAT4, ADRA1A, ALCAM, C9orf72, TOX3, MCCD1, JARID2, HGSNAT, MMP16, SPOP, ACSL4, ADCY1, MON2, LRRC59, HAS2, TANC2, LRIT3, NALF2, ESYT2, DYNC2H1, TMEM108, ACADL, SPCS3, VN1R1, DMTF1, C2orf68, PCGF3, KHDRBS1, SPRY3, GAN, RHOBTB3, ANGPT1, ANO6, ISM1, UEVLD, DYRK1A, ZNF792, ZFHX4, NRBF2, CCDC144A, EVA1C, YPEL4, DRAP1, CCND2, THSD4, EPHB2, SSRP1, GPC3, COG5, STOX2, PRRX1, TMEM87A, TFAP2B, FNIP1, M6PR, PIK3CB, TFAP2A, SLC24A2, FRS2, RREB1, PID1, ANGPTL1, AP3M1, FOXC1, RASL10A, ZKSCAN2, GCNT2, BICC1, ZDHHC14, FRAS1, CRKL, WDR41, ADORA2A, PALM2AKAP2, TCF12, IGF2R, BIRC6, MAPK9, FBN2, USP9Y, GSTM3, RUBCN, RAB40B, LAMP1, RPL7L1, C2CD2, ST7, UBA2, TMOD3, AEBP2, BIRC2, ANKRD13A, NKAPD1, DNM2, ACSM5, TMEM181, UBA6, PRKRA, PHEX, FUT9, ABRAXAS2, PEX19, NAPG, DPP4, RNF170, FHIP1B, RPS6KA5, BMPR1A, NFATC3, ARL8B, IL7R, GPBP1L1, IPO8, CREB1, ZNF521, TMEM237, ESCO2, CAPRIN1, IKZF2, ZNF423, RPS6KA3, DHH, ELAVL3, APH1B, PRAMEF12, RASA3, SHF, EBF2, NOVA1, SLC38A7, HCAR2, C2orf76, AP2A2, MAP1LC3B, RAB22A, CDK14, RHOT1, ZBTB7C, HNRNPA2B1, JRKL, PPARGC1A, PRTG, NOP10, PRDM1
Column: Table_3.xlsx-Sheet1-Unnamed_5
Caption: many others are involved in pathways that share genes with developmental or cancer-related pathways (**Supplemental Table 3**)  Click here for additional data file

Genes (13): SHISAL2B, RUNX3, GIT2, COXFA4, FGFRL1, ISCU, KMT2D, DENND6A, GALR2, AIFM3, IGF2, BDNF, MID1IP1
Column: Table_3.xlsx-Sheet1-Unnamed_6
Caption: many others are involved in pathways that share genes with developmental or cancer-related pathways (**Supplemental Table 3**)  Click here for additional data file

Genes (41): ZBTB34, PABPC4, WNK1, ATF1, PRKD3, FRMD4B, CRYBG3, IFI44L, BHLHE22, TMLHE, ARFGEF1, DYRK3, ZEB2, ARL2BP, OSBPL10, MTMR4, DNAH5, EREG, PREPL, WDR44, CAMSAP2, NIPAL1, RAB2A, ANAPC10, PCDH7, NSF, LPAR4, NKAIN2, UTP25, CXCR5, TMPO, CCNT2, FNDC3B, STX7, PDP1, PCDH9, SCN3A, MCPH1, SRSF6, RPAP2, CXCL2
Column: Table_3.xlsx-Sheet1-Unnamed_7
Caption: many others are involved in pathways that share genes with developmental or cancer-related pathways (**Supplemental Table 3**)  Click here for additional data file

Genes (100): YIPF5, DNAH14, DIXDC1, GCFC2, WDR12, DNAJB9, TPM3, EXOSC3, KDM7A, CDC73, GTF3C3, DCUN1D4, TMED5, RDX, GBP5, CLDN16, HLF, NPAS2, PMP2, TBX2, ISCA1, RNF146, SNX30, ANKRD42, AVPR1A, THAP6, TMEM106B, PLEKHA5, LCOR, NRK, TTC14, FAM131B, EDNRA, TMEM161B, CASP10, ITPRIPL2, UGT3A1, USO1, ZNF148, SMAD1, LRP8, PCMTD1, TBL1XR1, PXN, CRY2, NDNF, TMPRSS12, GLRB, PWP1, NKAPD1, APBB2, CFAP298, GAD1, NCOA3, INSYN2A, MPLKIP, MCM4, SCHIP1, ENAH, SENP5, CNTN3, RRM2B, SLC50A1, KCNT2, SLC33A1, ANXA10, PRLR, PRDM2, ARFIP1, IQCJ-SCHIP1, MLLT3, IKZF2, BCL2L11, SREK1IP1, VMA12, CCDC50, NTRK2, CASK, NEUROG2, CDR2L, KLF9, HK2, IGSF11, MSR1, ACSL6, B4GALT6, VAPA, BAHD1, SPHKAP, RALY, FNDC3B, ENC1, LIMA1, FAM151B, HOXD13, WWOX, PLXNA1, MPHOSPH6, PDHA2, RAP1B
Column: Table_3.xlsx-Sheet1-Unnamed_8
Caption: many others are involved in pathways that share genes with developmental or cancer-related pathways (**Supplemental Table 3**)  Click here for additional data file

Genes (220): ADD3, ARF1, RAB23, MSL3, TMEM168, PUM1, WDR44, NUP43, ST7L, CASP8AP2, RBM27, RBM5, NPAS3, INTS7, NDST3, TMEM183A, HP1BP3, C2orf69, RICTOR, GRIA2, CDC27, UBASH3B, SNTG1, ITPR3, HTR2C, FAM13C, KCNB1, PCDH8, ATP11A, VAPB, NEK4, PGR, ZNF326, NFYB, SGK1, DDX59, ROCK2, C5orf24, FBXO28, AUTS2, LRRC42, TBL1XR1, ZDHHC21, PRDM11, SEC23B, CHMP5, RBBP6, IKZF2, CPAP, PBX3, GGNBP2, ZDHHC23, PDE4B, ZNF521, GPATCH2L, LPAR1, ELF1, SGCE, RC3H2, PTH2R, RAPH1, GAD1, SDHC, CHIC1, HNMT, VSNL1, UBAP2, ARHGAP42, CCDC141, SLC7A13, CUL2, APPL1, ATP1B1, WDR45B, SYNJ2, ENOX1, KRAS, MKLN1, GNAI1, LAMC1, TRA2B, TNFSF13B, PHF14, ADGRL3, ULK2, PTPRK, AFTPH, FBXO3, MYSM1, IL12B, ALG10B, THSD7A, NPL, PDZRN4, UBE2Q1, DNAJC6, ZNF506, IFRD1, PTPN2, EREG, SIM1, SEZ6, SPTY2D1, PLPP2, KCNMB2, CDC14A, GOLIM4, WWP1, TAF1A, GJA1, LMO7, FGF14, COA1, TMEFF2, NIPBL, PSAT1, APP, TMEM25, PRR13, KCNJ13, EFCAB13, NRK, USO1, SPTLC2, KCNQ5, CA2, SLC30A7, EYS, FNIP1, PCDH7, FAM221A, KLF11, PLPPR5, COMMD8, SP8, CHODL, GCA, FLRT3, EIF4G2, TNFSF11, ZZZ3, EIF1, ZNF148, PDCD6IP, PDCD4, IMP3, USP42, KCNQ3, ANKIB1, SBNO1, EIF1AX, MAPKAPK5, FERMT2, ATF1, PRP4K, GCLM, SYNE2, DAB2IP, MAB21L1, CKS2, HIPK1, VSTM2A, DNAJB6, SAMD12, SLC4A7, ING3, TRPS1, ARL1, BRINP1, C3orf80, PBLD, PNMA2, EMSY, WDR36, PPM1B, FNDC3B, ELK3, MITF, SH3GL3, ZNF608, SMURF1, TBC1D19, LCA5, FMR1, ASCC3, DENND1B, ACTR3, PPFIBP1, POU4F2, EPHA5, ZNF90, ADIPOR1, FAM135A, GABRG1, CDC42BPA, AZIN1, RCN2, PTPN9, SLC9B2, BTBD3, RORA, PCYOX1, UBA2, IGSF3, GAN, RAP1GAP2, AGPS, BRI3, STK39, UBE2K, RAB3GAP2, GJB2, CDKN1B, MSI2, KIF1B, TM9SF3, LRRN1, TRIM22, MTMR2, MAP3K2
Column: Table_3.xlsx-Sheet1-Unnamed_9
Caption: many others are involved in pathways that share genes with developmental or cancer-related pathways (**Supplemental Table 3**)  Click here for additional data file

Genes (48): CCDC88A, ROR1, PEX11B, NR6A1, METTL4, KNG1, TMED3, CXCL11, PITPNM3, TLCD2, RAD18, TXLNG, GALNT15, MAP3K2, FZD4, SMAP1, ZCCHC2, ZBTB26, TNRC6B, ESRP1, GDF6, ZNF582, MTMR2, TMLHE, LINGO2, DNAJC18, LZTS3, SVOPL, PLEKHG2, NRARP, NHLRC3, SMAD9, VGLL3, ELMOD2, SGPP1, SDE2, SEMA3A, UBE2E3, CFAP300, MTO1, PPP4R1, FAM76A, RAB30, MDM2, MCTP2, OGN, EIF4G2, DNAJC30
Column: Table_3.xlsx-Sheet1-Unnamed_10
Caption: many others are involved in pathways that share genes with developmental or cancer-related pathways (**Supplemental Table 3**)  Click here for additional data file

Genes (108): ANKRD31, NBEA, LRRC4, CEMIP2, ZFHX3, CNOT6L, KIAA0408, HIVEP2, INPP4B, ZFY, CEPT1, NEUROG2, SPATA13, WAPL, DGKH, ANK3, RYBP, ARIH1, NCOA2, LRP6, CDH9, BARD1, USP12, KPNA3, TSTD2, MED14, PCDH8, PTP4A1, NR3C1, TMEM132B, PAN3, VLDLR, GRM8, NR5A2, ANKRA2, ITGAV, MARK1, SLC6A15, RABGGTB, B3GNT2, USP25, NECTIN1, SCAI, NPY1R, KLF3, IKZF2, RICTOR, CEP76, GPR34, KLF4, PPM1D, TUT4, HOOK3, LEF1, PSD3, ARID4B, DCUN1D4, VPS29, GPR37, ATAD5, GTF2A1, EMP2, HOXA9, ACTR3, ZNF521, USP34, DPP6, TRIM63, FYTTD1, KIF11, MAST4, RNF144A, CNOT2, SGCB, NLGN1, CEP128, PNKD, GPR65, NDC1, CCNA2, COL11A1, COL4A1, ARAP2, ADGRG2, FRMD4B, PARD6B, EFCAB14, CILK1, TAOK1, WIPI1, USP1, EGFL6, ZFPM2, WNT5A, ACVR2B, PNISR, SNAPC1, CDK19, PNRC1, RIMKLB, ANO4, SPOCK3, SLAIN2, PTBP3, MRS2, RAB11FIP2, GDAP2, PUM2
Column: Table_3.xlsx-Sheet1-Unnamed_11
Caption: many others are involved in pathways that share genes with developmental or cancer-related pathways (**Supplemental Table 3**)  Click here for additional data file

Genes (343): DNAL1, FAR1, TMCC3, DGKE, ARHGAP5, FAM220A, TMEM236, PGM2L1, TRUB1, CXCL5, C21orf91, ZFX, ZNF273, AHCTF1, NPPC, LCOR, IDE, LYZ, CBFB, SLC34A2, DPYSL2, SGPP1, TNFSF11, CDK19, ATAD5, HOXC5, MKLN1, CGNL1, LIN7A, ZNF274, DENND5B, ASB11, SLC25A46, WNT5B, MEX3C, OPA1, PAFAH2, TRIM8, RIDA, SPDYE6, MAGEB18, DDX46, IFT74, RNF6, RAPGEF2, MRPL11, BBX, ATG16L1, KLF6, ALG10B, PDE12, COL4A3, TAFA2, GABARAPL2, AHCYL1, BTRC, LRRC7, MOSPD1, LETM2, USP15, DOCK9, CNTN4, WDR7, HOXA13, ABHD18, DZIP1, GUCA1B, KDM7A, SPDYE3, IWS1, KIAA0408, TPR, DISC1, AZIN1, ARHGAP29, CNOT6L, CLCA2, LMTK2, ZNF492, AP1AR, NCAM2, POTEM, SNX3, DLEU7, PPP3CB, RAPGEF6, GABRR2, ZNF548, RAD23B, ZFP82, MED13, HELQ, NAMPT, EYS, RAB30, SMAD6, MID1IP1, ZNF585A, MAFG, OCLN, SLC7A11, ATG7, VCF1, MATN3, KLHL9, MFAP5, LCT, ARMC10, ZER1, SEPSECS, BMPR2, OSBP2, HMGB1, PSIP1, CHD1, LIN54, SNX13, C9orf72, MCM10, SRSF11, PLPP3, MOSMO, NR3C1, RFX3, SLC38A4, CYP19A1, METAP1, FCGR3A, CYP2C8, CBX3, PRG4, IPO7, HACE1, MCFD2, CDC5L, NAA35, PARD6G, SAE1, B3GLCT, PPFIBP1, FMR1, MSI2, CFAP97, LSAMP, ZNF148, ITPKB, PARD6B, KDM6A, UBR3, SLC9A7, SPDYE5, HIVEP1, CREM, ZBTB41, MGP, PDZD2, ERBIN, ERO1A, MMS22L, GLIS3, DLG3, SCML1, ARMC8, LILRB3, RAP1GDS1, NOVA1, GIGYF2, MINAR1, KCNMB2, BMPR1A, CAMTA1, NAA15, OSBPL3, GPATCH2L, LIN9, TNPO1, RERE, JAKMIP2, SCEL, NFYB, TAT, REST, FGF2, TMEM170B, CPEB3, ATF1, TBX5, SMARCA1, PDIA5, CCBE1, TIAM1, LPCAT2, IL12A, FBXO34, KLF10, CSRNP3, IRAK1BP1, MANEA, MYF5, PPP1R2, UCP3, SMN2, OTX2, NFAT5, WDSUB1, ATP1B4, RUFY2, TMEFF2, MICU3, KGD4, RASSF6, DUOX2, UGGT2, UTRN, PIK3IP1, SNTN, UTP14C, ROPN1B, TMEM47, NSUN6, CEP152, TMTC3, STXBP5, ZFC3H1, ALG2, RPS6KA3, RAD51B, WDR43, GOLPH3, LNPK, NDNF, GABPA, CNTLN, RFK, CFAP20, HIPK3, CHML, TLCD4, FZD3, DNAL4, NET1, ZBTB34, KDM4C, MED12, SPDYE1, SEC23A, PRSS23, SORCS3, CXCR4, ADCYAP1, FUBP1, TMED4, KLHL5, GPR176, CROT, TTYH3, ATN1, DUSP2, NOTUM, ZNF644, MOXD1, TMEM68, TMTC1, CCNDBP1, R3HDM1, SCAMP5, CPED1, FCGR3B, RTN4, CSNK1G3, TEC, G2E3, PRRX1, MCOLN2, GSK3B, PRPF40A, RIMOC1, HTR2A, KLHL29, RAB38, SLC35G2, ETV6, POGLUT3, POTEF, EPB41L4B, SVIL, FBXL17, ST8SIA4, TDRD15, LNX2, ATAD2, TMEM161B, SETD3, LHX8, MANBA, TRIM55, EXOC5, FKBP5, ADM, CPEB4, CCDC82, AVPR1A, EAF1, PRPF18, CPNE8, PREX2, CATSPERT, SPDYA, SPRED1, SLC35H1, ABHD10, ZCCHC10, EXOC6, MYH9, RAB21, NDUFC2, VGLL3, RPS24, HTATIP2, ERLIN2, PTK2, SMPX, GLRB, STAG1, FGF12, ATP6V1H, CPSF6, PCSK5, GLS, GDF9, VEPH1, UFM1, LPCAT4, PRKAA1, MFN1, GFPT1, MN1, GRIA2, SMN1, FCHO2, ARL14, CAPRIN1, C11orf87
Column: Table_3.xlsx-Sheet1-Unnamed_12
Caption: many others are involved in pathways that share genes with developmental or cancer-related pathways (**Supplemental Table 3**)  Click here for additional data file

Genes (179): TMEM108, ADGRL4, GLRA3, PPP6R1, TMEM106B, DCTN6, PABIR1, ASB15, FAM8A1, FHIP1A, ZSWIM6, ZBTB44, MAP3K12, PHTF2, ZNF721, SLC38A11, SLC24A2, KAT6A, ZNF518B, DIO2, ELAVL4, TRPC1, USP29, NMU, VPS13C, PAPPA, ASZ1, ARMC10, CADM2, PLS3, SMAD7, PPP1CC, MAGI3, COL19A1, UBE2B, CREB5, SLK, PCDHB5, XRN1, PRCC, VEGFA, ELK4, CNOT7, PCDH8, JARID2, COBLL1, TEX14, SDHD, ZFP36L2, GAD1, RSU1, OR2L13, PDE4B, ARGLU1, ACADSB, BAZ2B, SP1, ZZZ3, ZNF706, PRDM11, RGMB, SIRT3, NT5C1B, CALCRL, BCLAF3, PLXNA2, RORA, FAM9C, SLC25A36, DCAF17, NAP1L1, TRPC3, PCYT1A, PBRM1, GPATCH2, DUOX2, GUCY1A2, SPOCK3, SMC1B, ARID5B, ILF2, CCSER1, SP3, ARID2, ETS1, SNTG1, MSL2, FRMPD2, RDX, ARPIN, NRBP2, SRSF2, WNT3, MRO, EDEM3, MGAT4A, CREBZF, PRH1-TAS2R14, PIGA, ANKRD29, MAB21L1, RANBP17, ZFY, ATP8B2, BMF, MEIS2, AR, GRHL3, TWIST2, RC3H2, TRMO, ZNF805, NETO1, TTPA, CHEK1, NHLH2, ROCK2, STARD13, RAB11FIP2, RAD50, CLEC6A, G2E3, TBX4, PCNX1, CDKL5, TENT5A, PTPRB, BTG3, FAM9A, VAMP7, LCORL, SRSF10, NRDE2, SREK1IP1, ACVR1C, DGKH, COL15A1, SUZ12, RIPK4, SLC10A7, TPTE2, DCAF5, TENT4A, SMUG1, AFF4, RP2, ATRX, KIAA0825, PAPOLA, CLOCK, ARPP19, RC3H1, PACRGL, SNAP25, RUFY3, SRR, NUMB, TRIM23, HNRNPA1L2, TTBK2, TCP11L1, RALGAPB, RFX7, ZBED11, ELMOD2, KIRREL1, MSI2, MOB1B, TBC1D4, TSHZ2, CFAP97, SLC4A7, CACNB4, PSME4, RNF38, SNRNP70, CLCN3, GPR180, NDFIP2
Column: Table_3.xlsx-Sheet1-Unnamed_13
Caption: many others are involved in pathways that share genes with developmental or cancer-related pathways (**Supplemental Table 3**)  Click here for additional data file

Genes (143): SSH2, HMGA2, PACRG, SOX17, GCNT1, BRD10, LDLRAD4, DNAJC27, SCGB2A1, JPH1, PRKAA2, CASD1, TTYH3, LRP8, EFNA1, RAB30, GABRB3, GAN, RICTOR, ATAD2B, ABHD2, ILRUN, SLC23A2, PCNX1, AFF4, HOOK3, RTL3, GATD1, RUNX1T1, CTDSPL2, PAPPA, CRIP3, PTMS, UBE2I, TMEM202, PCBP2, BLOC1S6, PSMA5, LRP4, CALM2, BACH2, SLC26A9, MPV17, SCAND3, S100A2, STRN3, MBD2, GALNT3, PSD2, ZIC2, ZNF337, SGIP1, ZC3H12C, ZNF831, FKBP4, RASA1, TNKS2, TMPO, KHDC3L, CHST9, SP3, MMP8, PCDH9, ASAP1, MMP14, SEMA4D, REPS2, PHAF1, NR1H4, CASP3, RNF182, YTHDF1, MTMR11, SFRP5, ANKS1B, NIPBL, CLDN11, MPZ, SEMA6D, PLEKHA1, NCKAP1, PEX12, ZSCAN4, KLF11, ACSL3, TDRP, EIF2S1, QKI, AKR1D1, ABR, HOPX, RABGAP1L, DPP8, ATG2B, RAB26, DLX3, CTDNEP1, ZNF619, ZCCHC14, CAPZA1, GAREM1, SYT14, MTRR, TOMM70, AFG3L2, RAD51B, EEF2K, TXNRD1, NRAS, DFFA, CLEC1A, RND3, VSX1, DHCR24, ANKRD17, DCAF10, MRGPRF, VAPA, DAG1, BTF3L4, TESK2, RTTN, AFDN, CDX1, CFAP206, FCHSD2, SFMBT1, SOX5, HMG20A, PPP4R2, FOXC1, DDX60L, TLDC2, PPP2R2C, SLC25A3, LRATD2, ARID4B, HYCC2, VGLL3, ATOSA, ZBTB11, FTO, TBC1D30
Column: Table_3.xlsx-Sheet1-Unnamed_14
Caption: many others are involved in pathways that share genes with developmental or cancer-related pathways (**Supplemental Table 3**)  Click here for additional data file

Genes (390): TSPAN13, EVI2B, SERPINE1, BCORL1, VASH2, SLC25A47, MMP15, TEAD1, ETNK1, SCD5, ST3GAL1, IL17RD, PLOD2, CEP85, CLTA, PRDM6, SEMA3A, COBL, MINDY2, SHTN1, SLC44A5, F2R, ATRX, ARSD, SENP3, GPR176, NHSL3, AAK1, KCNB1, FRMD5, PKIA, SLC35F5, MTUS1, MB21D2, MSANTD2, PANK3, CDKL2, KLF11, ABCC5, RAD23B, POF1B, MEGF9, ELOVL3, HOXA10, NAV3, LMO1, MYLIP, AMOTL1, KDM5B, DPYSL3, PELI1, YIPF6, PLSCR4, FGF7, NAALADL2, FKRP, TMBIM6, GDAP2, MGST3, PDLIM4, SHISA6, RB1CC1, SCN1A, SAP18, MELTF, PRRC2B, TMEM120B, ZNF543, CUL4A, BMP2K, SRSF10, ALG8, TDP1, SLC30A4, GULP1, PHF8, PCDH19, FZD6, TACC2, MGAT5B, RPRD2, NAB1, DCBLD2, OGT, GADL1, RBM4, YTHDC1, EML6, CFTR, ASCC2, MEOX1, ZBTB20, TNRC18, HTR6, LRFN5, PRKACB, PITPNB, KDM4C, ADCY7, UFL1, PPARGC1A, SZRD1, CYSTM1, FBXL20, VCPIP1, SPPL3, PDE12, CREM, FAM114A1, OSBPL10, RBM4B, PUS7L, TCEA1, SLC7A11, GLI3, ZNF207, ARF6, XRN1, NEDD4, VGLL3, QKI, CHD9, SLC22A17, ZNF609, TAOK1, TAOK3, CAMK2D, PDIK1L, SET, HIVEP1, TCERG1L, CADPS, ECT2, DCAF7, PDS5A, TBL1Y, SHISA2, NR2C1, SEC11A, MTMR9, ELP1, PLEKHA8, EIF5, SMAD1, USP15, RRAGD, MTX3, CNR1, SMARCA5, IBA57, LDLRAD3, PCDH10, ATP2C1, TMEM132D, GALNT2, JUND, ROBO2, IGF1R, PLXNA4, TNPO3, ADIPOR2, CXCL5, KIAA1958, PHOX2B, RAB8B, ZNRF2, H2AB1, GPN3, LRAT, SNX4, SUV39H2, UTY, ARHGAP20, ZFHX4, POLE, SH3RF3, LCLAT1, ZNF568, MSI2, FAM89B, AGO3, KRTAP9-2, HIVEP2, CYREN, WDR35, TMEM214, PPP2R2B, UNC5C, G3BP1, NFIB, CDH6, YWHAG, PIK3R4, KANSL3, USO1, FABP7, GLCE, KLRC4, SOAT1, GIN1, LRRFIP2, GCC2, MDM4, TLR8, RAPGEFL1, FAABTP, ATP8A2, RGN, NDUFA5, ZKSCAN2, GPNMB, SGPL1, RPS6KA3, MORF4L2, ARFGAP3, GOSR2, NUCB1, ATAD1, CS, RPRD1A, WWC3, CLEC4C, REPS2, MYOF, TIMCC, POM121C, CKS1B, SLC39A6, NPHS2, STX5, TMC8, ZDHHC20, FBXW11, PTPN14, DHX33, GLIS3, EXD2, JAKMIP2, WBP2NL, NADK2, CNKSR3, PCLO, ZSWIM6, SLC35E2B, INSC, ABHD18, ZC3H7A, CLDN12, MYO6, TMTC3, IKZF3, PTPRQ, A1CF, FAM168A, KRTAP9-8, KRTAP9-3, SCAF11, HIF3A, GPC6, ARHGAP11A, THRAP3, MTCL2, IL33, CCN2, SLC26A3, CWC15, KIAA1328, NR4A3, ZRANB3, NAMPT, ZNF639, ZXDB, APPL1, PI15, IL5RA, PDCL3, USP38, KIAA0930, ZSCAN23, DPYD, GPI, TFRC, APLP2, DPAGT1, DCP1B, SLC6A15, CAST, DCLK1, SLC38A9, LRRC19, CAPS2, NBEA, AGPS, ZNF474, VAT1, MACC1, DSG2, ZBTB39, SMARCE1, BCAP29, ENY2, CBLL1, TMX3, FGF14, PCSK1, WIPF1, NPR3, CERS6, AKAP7, TBC1D4, EPB41L4A, HDAC9, DNAJC5G, APPBP2, RBM39, POM121, ADAMTSL5, HDX, GK, WDR1, FOXO3, OGN, GOLGA6L10, PGR, CLPTM1L, UPF2, SMG1, SPTB, PRDM4, ANKRD50, UNC119B, IL1R1, EFR3B, CNTN3, TSHZ2, TBL1X, HEPACAM2, AVL9, CMPK2, SLC4A7, HEYL, MBD5, NHLH2, DNAJC5B, RAP1B, PRR14, GPATCH2L, DNAJA2, NSD2, ZNF233, BRIP1, PRSS27, CUL3, CNBP, IGF2BP2, PCP4, ANKS1B, CRIPT, WDR37, SLC36A3, TOR1AIP1, ACTR3, LRRC7, LARP1B, SHOC2, ANKRD22, FSTL5, ATPAF2, ZBTB8A, CSRNP3, PARP8, API5, GPSM2, TMEM86A, GRAMD1C, ZBTB41, CDK6, ELF2, TMC1, SYNCRIP, COMMD3-BMI1, CH25H, RORA, H2AB2, TACC1, PRKAB2, PHTF2, ONECUT2, ZFX, ARPC5
Column: Table_3.xlsx-Sheet1-Unnamed_15
Caption: many others are involved in pathways that share genes with developmental or cancer-related pathways (**Supplemental Table 3**)  Click here for additional data file

Genes (393): GPSM2, SMURF2, PCDH19, HEPACAM2, ZNF639, G3BP1, ZBTB41, TSPAN13, HNMT, CWC15, APLN, KIAA0930, SZRD1, TCEA1, TOR1AIP1, JUND, PRKAB2, DCP1B, NADK2, IKZF5, ALK, ZBTB8A, IL5RA, MB21D2, GRAMD1C, GULP1, PTPRQ, ABCC12, SMAD1, RWDD4, CLTA, TNPO3, NAB1, LRAT, SH3RF3, MYOF, NDUFA5, PTEN, PROS1, CNR1, DENND6A, GGNBP2, ZXDB, SEPTIN9, GPC6, BCORL1, SHOC2, AGAP1, ZNF568, SLC22A17, SLC39A6, STXBP6, OGN, PDE12, ZBTB10, UTP15, PDIK1L, FGF7, TACC1, EXD2, PCSK1, NR2C1, ARF6, API5, PLEKHA8, KRTAP9-3, UBP1, HMGCS1, USP31, SOCS6, CHD9, RBM39, PRDM6, AGO3, PDCL3, VGLL3, PDLIM4, H2AB3, KRTAP9-8, KMT2A, GOSR2, TMED2, DLGAP1, SLC26A3, TAOK3, REPS2, RAPGEF5, SYNCRIP, CNOT6, MYO6, DCAF7, KRTAP9-2, MINDY2, MYLIP, RBM4B, WWC3, FBXL20, VCPIP1, ATP2C1, PRKACB, NPR3, TTI1, CNOT6L, PITPNB, CFTR, TACC2, TMEM135, TCERG1L, HDX, ZFHX3, ZRANB3, SLC38A9, WDR1, ENY2, NHSL3, CUL3, ABCC5, TLR6, NFIB, RDH10, ZNF233, PHF8, ZNF207, NHLH2, TBC1D4, LMO1, EML4, TBL1X, PRRC2B, DNAJC5B, TMX3, TIMCC, COBL, PIK3R4, ELOVL3, CDK6, H2AB1, NOVA1, FSTL5, BMP2K, PRSS27, GNG10, UBE2L6, TEAD1, SLC7A11, RFX7, SLC25A40, PRR14, RAP1B, SERPINE1, UNC80, TMTC3, BRIP1, DENND1B, PHOX2B, GALNT2, PDS5A, PDS5B, GPATCH2L, CXXC4, CREM, PELI1, FOXO3, UNC5C, FGF14, PGAP1, TMEM154, WDR37, DSG2, ZNRF2, ATRX, IL1R1, DCLK1, PPFIA2, NPHS2, CERS6, PGR, SCAF11, CDKL2, DPYD, PCLO, FBXW11, CLVS2, FAABTP, KDM4C, GIN1, ARFGAP3, SLC1A2, SLC30A4, RRAGD, USP15, SEMA3A, RB1CC1, AKAP7, H2AB2, SLC46A3, MFAP3L, CMPK2, ZFHX4, ERCC4, EVI2B, LRRC19, SCN1A, IL33, BCAP29, FAM169A, PTPN12, SENP3, PRTG, TGIF1, APPL1, TDP1, HIVEP1, PRDM4, POF1B, A1CF, THRAP3, AVL9, IL17RD, POM121, ELF1, PCP4, UTY, LRRFIP2, PLOD2, CLEC4C, NUTF2, DCBLD2, ATAD1, INSYN2A, C5orf24, CS, SLC6A15, NNT, RPRD1A, CADPS, ARPC5, PPP1R12A, GABRA1, PUS7L, BMPR2, HEPHL1, SLC35F5, PRKAR1A, CYSTM1, SPPL3, ARHGAP11A, AKAP8, NAV3, CH25H, MTX3, ANKRD50, VASH2, AMOTL1, HOXA10, MEGF9, ROBO2, STT3B, DNAJA2, ARHGAP20, ELF2, SMARCE1, TLR8, CXCL5, CNBP, F2R, PITX2, HLA-DQA1, EMSY, RORA, COMMD3-BMI1, PDE4B, SPSB4, SLC25A47, AK5, FAM114A1, IGF1R, SCD5, GPNMB, SCGB2B2, MTUS1, USO1, LSM8, RUBCNL, RAB27A, TBL1Y, NR4A3, DNAJC25-GNG10, CGGBP1, HDAC9, EML6, PPP2R2B, IQCJ-SCHIP1, STXBP5, CSRNP3, ABHD18, ATP8A2, MSANTD2, FZD6, LCLAT1, ECT2, ROCK1, GDAP2, NAMPT, TSHZ2, CUL4A, SRFBP1, DHX33, INSC, NAP1L2, PTPN14, MORF4L2, SLC44A5, JAKMIP2, ALG8, ZKSCAN2, ARHGAP5, XRN1, NADK, AAK1, CAST, BCL2L15, GADL1, AGPS, CAMK2D, GOLGA6L10, SOCS5, ZSCAN23, B3GALT2, TMC1, ANKRD22, MBD5, SET, SRSF10, SHTN1, PI15, HIVEP2, TFPI, MACC1, PKIA, KLRC4, LRFN5, GPR158, ANKS1B, MAP4, CDH6, RPS6KA3, CAPS2, NAALADL2, MTMR9, KIAA1958, CLPTM1L, KDM5B, ZFX, CKS1B, SPATA16, ATP8A1, WIPF1, GK, CBLL1, PCDH10, SNX4, ZDHHC20, GLI3, KLF11, TSHR, RAD23B, EIF5, TNRC18, ADCY7, UGT2B17, GCC2, FKRP, SEC11A, ZNF543, PLSCR4, SLC4A7, ZC3H7A, SUV39H2, DNAJC6, ELP1, LARP1B, KAT6A, POM121C, UFL1, SMARCA5, SAP18, SHISA2, NEDD4, ZBTB20, NBEA, CNTN3, SOAT1
Column: Table_3.xlsx-Sheet1-Unnamed_16
Caption: many others are involved in pathways that share genes with developmental or cancer-related pathways (**Supplemental Table 3**)  Click here for additional data file

Genes (98): FMNL2, PER3, HSPA12A, PSIP1, PDE5A, GOLGA6L4, PLEKHA8, BIRC6, IKZF5, HS3ST3A1, GOLGA8N, BMP2K, GHITM, SLC16A6, NWD2, ZFAND4, GOLGA8H, NMT2, TNPO1, OSBPL3, LRRN1, SEL1L, TBC1D1, WASL, SLC7A11, ZFHX4, PRKG1, BRD1, LIFR, ZBTB43, DMXL2, CDH2, PCSK1, TNFSF11, SNX18, KCNQ5, ABHD13, NADK2, PIAS1, UBE2W, GRIK2, PPP3R1, SCG2, METAP1, MAPK1, ADAM9, RBM46, ONECUT2, MIA2, RAB30, GOLGA8M, NAALADL2, CCDC117, GOLGA8O, DACH1, SLC38A4, PRTG, LRRC8D, FBXO34, KLHL5, PLAG1, YTHDC1, GPCPD1, GABRA1, RPE65, TCERG1, ANO5, CYB5R4, GOLGA8R, GOLGA8J, EPS8, BACH2, MTF2, FIGN, CTDSPL, ST6GALNAC3, LMO1, NR3C1, PLA2G4A, CREB1, ANKRD13C, DYNC1LI2, IL1A, EREG, CADM2, RBM47, FHIP1B, GOLGA8K, CDH8, STT3B, SIRT1, AQP4, FASTKD1, GPBP1, OSBPL8, STRBP, SS18L1, LOC728392
Column: Table_3.xlsx-Sheet1-Unnamed_17
Caption: many others are involved in pathways that share genes with developmental or cancer-related pathways (**Supplemental Table 3**)  Click here for additional data file

Paper: PMC7093022
